Paper: PMC1274271
Gene lists read by software from the paper's tables and supplementary files (Rummagene). Names were converted to human gene symbols, whatever the organism studied; row order is not kept.

Column: 1471-2334-5-13-S1.xls-Ct-values_Controls-ID
Caption: for detection and 'N/A' for non-detection, was then copied to a Microsoft Excel-spreadsheet [see **Additional file 1**]  Additional File 1A Microsoft Excel-spreadsheet for semi-automatic determination of the sheep PRNP genotype (based on codons 136, 154 and 171)  Click here for file
Genes (7): C2, C3, C4A, C5, C6, C7, C9
